Paper: PMC11525668
Gene lists read by software from the paper's tables and supplementary files (Rummagene). Names were converted to human gene symbols, whatever the organism studied; row order is not kept.

Column: 41598_2024_77264_MOESM1_ESM.docx-0-Gene_names
Genes (13): ACTB ADAMTS4 BAX BCL2 COL21A1 GAPDH MMP13 MMP9 MT-CO2 SOX5 SOX6 SOX9 TIMP1
